Paper: PMC12177743
Source: Rummagene, which extracts columns of genes from supplementary tables. Genes are given as human symbols even where the study used another organism, and not in the table's order.

Column: ao4c10769_si_001.pdf-0-Target
Genes (25): TNF IL6 AKT1 TGFB1 PTGS2 MAPK3 APP ESR1 PIK3CA STAT3 CTNNB1 TP53 CD4 GSK3B CREB1 MTOR EGFR BCL2 MYC ALB CASP3 PRKACA GAPDH PPARG FOS
